Paper: PMC3091304
Source: Rummagene, which extracts columns of genes from supplementary tables. Genes are given as human symbols even where the study used another organism, and not in the table's order.

Column: gb-2011-12-1-r6.nxml--5_gene
Caption: sequencing in the four breast cancer cell lines BT-474, KPL-4, MCF-7 and SK-BR-3 (Table **1**)  Identified and validated fusion gene candidatesSTAC2SNF8IKZF3CEP250MYO9BMYO19KIAA0406DOK5MCF2LCMTM7PI3GSDMBENSG00000236127PKIAPCDH1SETD3LRRFIP2ZNF704EIF3HITCHPREX1NFIXSEPT10NUP214BCAS3SULF2TMEM49
Genes (26): ACACA ANKHD1 ARFGEF2 BCAS4 BSG CCDC85C CPNE1 CSE1L CYTH1 DHX35 DIDO1 GLB1 LAMP1 NFS1 NOTCH1 PPP1R12A RAB22A RARA RPS6KB1 SKA2 STARD3 SUMF1 TATDN1 TBC1D31 VAPB ZMYND8

Column: gb-2011-12-1-r6.nxml--3_gene
Genes (26): BCAS3 CEP250 CMTM7 DOK5 EIF3H GSDMB IKZF3 ITCH LRRFIP2 MCF2L MYO19 MYO9B NFIX NUP214 PCDH1 PI3 PKIA PREX1 SEPTIN10 SETD3 SNF8 STAC2 SULF2 TTI1 VMP1 ZNF704
